Paper: PMC9886283 (part 16 of 238)
Gene lists read by software from the paper's tables and supplementary files (Rummagene). Names were converted to human gene symbols, whatever the organism studied; row order is not kept.

Column: Table1.XLSX-target_module_up_symbol-Unnamed_184
Caption: Click here for additional data file
Genes (2476): AARS1 ABCA5 ABCB1 ABCC3 ABCC6 ABCC9 ABCD3 ABCE1 ABHD3 ABHD4 ABHD6 ABLIM3 ABTB2 ACAA1 ACADS ACAN ACAT2 ACBD3 ACKR3 ACKR4 ACLY ACOT9 ACP6 ACSF2 ACSL3 ACTL6A ACTN3 ACTR10 ACVRL1 ADAM17 ADAM30 ADAMTS6 ADAMTS8 ADAMTSL4 ADAP2 ADARB2 ADAT1 ADCK2 ADCY6 ADCY8 ADD2 ADD3 ADGRB2 ADGRG1 ADGRL4 ADIPOQ ADNP ADO ADPRH ADRA2C ADRB2 ADSS2 AEBP1 AFDN AFF1 AFG3L2 AGAP2 AGL AGO3 AGPAT5 AGPS AGTPBP1 AHCTF1 AHCYL2 AHDC1 AHSA1 AIMP2 AIP AJAP1 AKAP1 AKAP5 AKAP8L AKR1B1 AKR1C1 AKT1 ALAS1 ALDH1A3 ALDOA ALG6 ALOX5AP ALPK1 AMD1 AMDHD2 AMPD2 AMPD3 ANAPC1 ANAPC15 ANAPC5 ANGPTL2 ANKEF1 ANKRD11 ANKRD12 ANKRD2 ANKRD26 ANKRD6 ANO1 ANO10 ANO2 ANP32B ANXA3 ANXA4 ANXA7 AOAH AOC2 AP2A2 AP2B1 AP2M1 AP2S1 AP3B2 AP3D1 AP4E1 AP4S1 APAF1 APBA2 APBB1 APBB2 APBB3 APC2 APH1B APLP2 APMAP APOBR APOL2 APOL3 AQP7 AQR AREL1 ARF4 ARHGAP1 ARHGAP6 ARHGEF10 ARHGEF5 ARHGEF7 ARID5B ARIH1 ARL1 ARL15 ARL3 ARL4C ARL6IP1 ARMC1 ARMCX2 ARMCX4 ARMCX5 ARPC1B ARPC4 ART4 ASAP1 ASAP3 ASB6 ASCC1 ASCC2 ASF1B ASGR1 ASIC3 ASMTL ASPM ASPN ASTN1 ASXL1 ATAD2 ATF1 ATF3 ATG14 ATG5 ATN1 ATOSB ATP13A1 ATP13A3 ATP2B3 ATP5F1D ATP5IF1 ATP5MC1 ATP6AP1 ATP6AP2 ATP6V1B2 ATP6V1C1 ATP6V1E1 ATP6V1G1 ATP8A1 ATP8A2 ATR ATRNL1 ATXN1 ATXN2L AURKB AVPR1A AXIN1 B3GAT1 B4GALNT1 B4GAT1 BACE1 BACH1 BACH2 BAG6 BAIAP2 BAK1 BARD1 BAZ1A BAZ1B BCKDHB BCL2L11 BCL7B BCL9 BCLAF1 BDH1 BDH2 BEAN1 BECN1 BEX3 BEX4 BICD2 BICRA BIRC5 BLM BLNK BLZF1 BMERB1 BMP4 BNC1 BNIP2 BRAF BRAP BRINP2 BRMS1 BRSK2 BRWD1 BST1 BTAF1 BTBD1 BTG2 BUB1 BUD31 BZW1 C11orf58 C11orf68 C1D C1QB C1orf159 C1orf174 C2CD2 C2orf68 C3orf52 C9orf40 C9orf78 CAAP1 CABP1 CACNA1C CACNA1G CACNB2 CACNG2 CACNG3 CACNG4 CACYBP CAD CADM4 CADPS2 CALCOCO1 CALCOCO2 CALML3 CAMK1G CAMKV CAMLG CAPN11 CAPRIN1 CAPZA2 CARD9 CASC3 CASKIN2 CASP10 CASP2 CASP3 CASP5 CASP6 CBFA2T3 CBFB CBL CBLB CBLC CBLL1 CBR4 CBX1 CCDC121 CCDC134 CCDC177 CCDC28A CCDC59 CCDC81 CCDC90B CCDC92 CCHCR1 CCL16 CCL2 CCNA1 CCND1 CCND2 CCNF CCNJL CCNO CCP110 CCR1 CCR2 CCR4 CCS CCT3 CCT4 CCT7 CCT8 CD180 CD28 CD2BP2 CD320 CD59 CD86 CDA CDADC1 CDC123 CDC14B CDC25A CDC42 CDC42EP1 CDC6 CDH11 CDH13 CDH16 CDH2 CDH22 CDH4 CDH8 CDH9 CDIP1 CDK1 CDK11A CDK13 CDK17 CDK19 CDK2AP1 CDK5R2 CDK6 CDK8 CDKN1C CDKN2A CDKN2C CDON CDR2 CEBPD CEBPZ CEMIP2 CENPA CENPF CEP164 CEP170 CEP170B CEP250 CEP43 CEP72 CERK CERT1 CETN3 CFAP44 CFAP69 CFB CFDP1 CFLAR CHD3 CHD5 CHEK1 CHEK2 CHI3L1 CHKB CHL1 CHM CHML CHMP6 CHN2 CHP1 CHPT1 CHRNA10 CHST15 CHSY1 CIAO2B CIB2 CIC CIITA CILP CIRSR CKAP5 CKLF CKS2 CLCA4 CLCN4 CLDN10 CLDN11 CLDN4 CLEC10A CLEC1A CLEC2D CLIC4 CLIP3 CLNS1A CLPB CLSTN1 CLTA CMAS CMC2 CMTM6 CNNM1 CNNM2 CNOT6 CNP CNPY2 CNR1 CNR2 CNTLN CNTNAP2 COA1 COA7 COG5 COIL COL15A1 COL1A1 COL4A1 COL8A1 COL9A2 COLQ COMMD4 COMP COPS6 COQ2 CORT COX10 COX6A1 COX6B1 COXFA4 CPED1 CPLX2 CPM CPNE7 CPTP CPVL CRB1 CRCP CREB3L2 CREBBP CRIM1 CRIP1 CRISP2 CRKL CRTC3 CRYAB CRYBG2 CSNK1G3 CSNK2A2 CSPG4 CTAGE9 CTDSP1 CTDSP2 CTH CTNNA1 CTNNA2 CTNNAL1 CTNNBIP1 CTNND2 CTNS CTR9 CTRL CTSA CTSD CTSF CTTN CUL3 CUL5 CUL9 CUX2 CWH43 CX3CL1 CX3CR1 CXCL2 CXCL8 CXCL9 CXCR4 CYB5B CYB5R1 CYBA CYBRD1 CYFIP1 CYP2D6 CYP2J2 CYP46A1 CYP4B1 CYP4F11 CYRIA CYTH3 CZIB DACH1 DAGLA DAPK3 DBF4B DBP DBT DCAF1 DCAF10 DCAF4 DCHS1 DCK DCLK2 DCPS DCTN2 DCTN3 DDIT4 DDO DDRGK1 DDT DDX11 DDX17 DDX18 DDX24 DDX3X DDX3Y DDX42 DDX46 DDX5 DECR1 DEK DELE1 DENND2B DENND4C DENND6B DENR DESI1 DFFA DFFB DGAT1 DGCR8 DGKA DGKD DGKI DGUOK DHDDS DHX15 DHX29 DIPK2B DKK1 DKK2 DLG1 DLG5 DLGAP1 DLGAP5 DLK2 DMXL2 DNAAF11 DNAH17 DNAI7 DNAJA2 DNAJB2 DNAJB4 DNAJB5 DNAJB9 DNAJC10 DNAJC11 DNAJC12 DNAJC24 DNAJC9 DNASE1 DNM3 DNMBP DOCK3 DOHH DPH2 DPP4 DPY19L1 DPYD DPYSL3 DRAP1 DSC2 DSCC1 DTX3 DTYMK DUSP11 DYM DYNC2I1 DYNLL1 DYNLT3 DYRK3 E2F2 E2F4 E2F6 E4F1 ECD ECHDC1 ECHDC3 ECHS1 ECI2 EDEM1 EDF1 EEF1AKMT3 EEF1E1 EFCAB11 EFHD1 EFHD2 EFR3B EGF EGLN3 EGR3 EGR4 EHHADH EHMT2 EIF2B4 EIF2S2 EIF3I EIF4A3 EIF4EBP1 EIF4G1 ELAVL4 ELF4 ELMO3 ELOA ELP1 EMC1 EMC6 EML2 EML3 EMP3 ENC1 ENO2 ENTPD7 ENTR1 ENTREP2 ENTREP3 EPB41L2 EPHA1 EPHA4 EPHB1 ERAP1 ERCC3 ERF ERGIC3 ERI3 ERICH1 ERLIN1 ERO1A ERO1B ERP29 ESPL1 ETF1 ETHE1 ETNPPL ETV1 ETV3 EWSR1 EXOSC5 EXOSC8 EXOSC9 EZH2 EZR F8 FAAH FABP3 FABP4 FABP6 FAIM FAM107A FAM114A1 FAM120A FAM168B FAM193A FAM20B FAM216A FAM222B FAM53C FANCA FASTKD2 FAT1 FAT2 FBXL14 FBXL15 FBXL18 FBXO11 FBXO22 FBXO38 FBXO42 FBXW4 FCER1A FCER1G FCGR2A FCHO1 FER FEZ1 FEZF2 FFAR3 FGD1 FGF12 FGF14 FGF5 FGR FHL1 FHOD3 FIBP FICD FIG4 FILIP1L FIS1 FJX1 FKBP11 FKBP14 FKBP2 FKRP FLOT2 FLRT1 FLT1 FLT3LG FMNL1 FMO2 FMOD FNBP4 FNDC4 FOLR3 FOXA1 FOXF1 FOXF2 FOXG1 FOXJ2 FOXK2 FOXO3 FOXO4 FOXRED2 FPR2 FRG1 FRMD4A FRMPD1 FRMPD4 FRY FSD1 FTH1 FUBP1 FUCA1 FUS FUT3 FUT8 FXR2 FXYD6 FXYD7 FYB1 FZD5 G6PD GAB1 GABPB1 GABRA1 GABRA2 GABRA3 GABRA4 GAD2 GADD45A GALC GALE GALNS GAN GARRE1 GAS2 GATA6 GBP1 GCH1 GCK GCKR GDAP1 GDAP1L1 GDI2 GDPD5 GEMIN2 GFI1 GFOD1 GFUS GGCT GHR GID4 GIGYF2 GIN1 GIPC1 GJA5 GJC1 GK3 GLI2 GLI3 GLUL GM2A GMEB2 GMFB GMFG GMNN GMPPA GNA11 GNAO1 GNAZ GNB1L GNB5 GNE GNG12 GNG13 GNL3 GNLY GOLGA1 GOLGA2 GOLGA3 GOLGA5 GOLGA7 GOLPH3 GOLT1B GP5 GPATCH1 GPATCH2L GPC4 GPD1L GPER1 GPR132 GPR137 GPR137B GPR153 GPR157 GPR162 GPR171 GPR19 GPR3 GPR39 GPR87 GPRASP3 GPRIN2 GPS1 GPSM2 GRAP GRB14 GRIA1 GRIN1 GRK2 GRK5 GRM3 GRM5 GRPEL1 GRSF1 GRTP1 GSDMB GSN GSPT1 GSS GTF2A2 GTF2H1 GTF2H5 GTF2IRD1 GTF3C3 GTPBP2 GTPBP4 GUCY1A1 GUSB H1-2 H2AZ2 H2BC11 H2BC21 H2BC9 H6PD HAGH HAS2 HAUS4 HCCS HCFC1 HCFC2 HCK HDAC1 HDAC6 HEATR6 HECA HEMK1 HERC1 HERC6 HGF HGH1 HHEX HIC2 HIF1AN HINFP HIP1 HIPK2 HIPK3 HIVEP1 HJURP HLA-B HLA-DRB1 HLTF HLX HMGCS1 HMGN1 HMGN3 HMGN4 HMGXB3 HMOX1 HNRNPAB HNRNPD HNRNPF HNRNPH1 HNRNPM HNRNPUL1 HOXA1 HOXA10 HOXA5 HOXA6 HOXB9 HOXC11 HOXC4 HOXC6 HOXC8 HPRT1 HPS1 HPS5 HPSE2 HRH1 HRH3 HSBP1 HSD17B10 HSD17B14 HSPA13 HSPA14 HSPA1A HSPA4 HSPA6 HSPB3 HSPBP1 HSPE1 HSPH1 HTATIP2 HTR1E HTRA1 HTT HYAL1 HYOU1 ICAM3 ICAM5 ICE2 ICMT ICOSLG ID1 ID2 IDI1 IDS IER2 IER3 IFI27 IFI35 IFI6 IFIH1 IFITM3 IFNAR1 IFNGR1 IFT38 IFT46 IFT74 IGBP1 IGF2R IGFBP4 IGSF6 IKZF3 IL10RA IL13RA1 IL15RA IL1B IL23A IL32 IL33 IL36R IL4R IL6ST IMP3 ING3 INHBA INO80B INPP5A INSIG2 INSM1 INTS11 INTS9 IQCK IQSEC2 IRX5 ISCU ISG15 ISG20 ISYNA1 ITGA10 ITGA2 ITGAL ITGAX ITGB1BP2 ITGB3BP ITM2B ITPK1 JADE1 JADE2 JAK2 JAK3 JPT1 JTB JUN JUNB KALRN KANSL2 KARS1 KAT7 KAT8 KATNIP KAZN KCNA1 KCNAB1 KCNB1 KCNC1 KCNC4 KCNE4 KCNH6 KCNJ2 KCNJ4 KCNJ8 KCNJ9 KCNK10 KCNK12 KCNMA1 KCNMB2 KCNMB4 KCNN1 KCNS3 KCNV1 KCTD14 KCTD17 KCTD5 KDELR1 KDELR2 KDM2A KDM4B KDM4C KDM4D KDM5A KDM6B KHDRBS1 KHDRBS2 KHK KHSRP KIAA0319 KIAA0930 KIAA1549L KIF14 KIF15 KIF17 KIF18A KIF1C KIF20A KIF21B KIF2C KIF3C KIRREL1 KLF11 KLF3 KLF4 KLF6 KLF8 KLHDC2 KLHDC3 KLHL18 KLHL21 KLHL26 KLHL29 KLHL4 KLRG1 KNOP1 KPNB1 KRT10 KRT6A KRT76 KTN1 KYNU LAGE3 LAIR1 LAMA3 LAMB3 LAMC2 LAMTOR2 LAMTOR5 LANCL1 LARP1 LARP4 LARS1 LARS2 LCN2 LCP1 LDB2 LDOC1 LEMD3 LEPR LETM1 LETMD1 LGALS8 LGR5 LHCGR LHX6 LIG1 LIG4 LILRA3 LILRB5 LIMCH1 LITAF LMAN2 LMBRD1 LMNB2 LMO2 LONP1 LPAR2 LPGAT1 LPXN LRCH4 LRP1 LRRC20 LRRC47 LRRC49 LRRN2 LRRTM4 LSAMP LSM1 LSM2 LSM3 LSM5 LSM6 LST1 LTB LTB4R LTBP2 LUC7L3 LY6E LY6G6C LY75 LYPLA1 LYST LYVE1 MACROD1 MAD2L1 MAD2L1BP MADD MAFB MAGED1 MAGI2 MAGOH MAK MAK16 MAL MALL MAN1A1 MAN2B2 MANSC1 MAP1LC3B MAP2 MAP2K5 MAP3K5 MAP3K7CL MAP3K8 MAP4 MAPK10 MAPK14 MAPK1IP1L MAPK3 MAPK6 MAPK8IP1 MAPK8IP2 MAPKAPK5 MAPKBP1 MARCKSL1 MAST2 MAT2A MATN1 MATR3 MAU2 MAZ MBD1 MBNL1 MBTD1 MBTPS1 MCCC2 MCOLN1 MCUR1 MECP2 MECR MED13L MED17 MED20 MED28 MEF2D MEGF6 MELK MEST METAP1 METTL18 METTL22 METTL25B METTL4 METTL9 MFAP3 MFAP3L MFAP4 MFN2 MGAT2 MGAT3 MICAL1 MICAL2 MICALL1 MINDY1 MINK1 MKI67 MKLN1 MLANA MLLT11 MLLT3 MLST8 MMP1 MMP12 MMP14 MMP17 MMP27 MMP28 MMRN2 MOB1A MOB3B MOBP MOCS1 MON1B MORF4L1 MOXD1 MPG MPHOSPH8 MPHOSPH9 MPST MPZL1 MRM3 MROH7 MRPL17 MRPL23 MRPL33 MRPL35 MRPL39 MRPL40 MRPL49 MRPL57 MRPS12 MRPS27 MRPS30 MRPS31 MRPS33 MRPS35 MRPS7 MRTFB MSL1 MSRA MSRB2 MST1R MSX1 MT1M MTA1 MTAP MTCH2 MTCL1 MTDH MTERF4 MTIF2 MTMR11 MTMR12 MTMR3 MTMR4 MTPAP MTSS2 MUL1 MUS81 MVD MXI1 MXRA5 MYBPC3 MYBPH MYC MYCBP2 MYH11 MYL12B MYL6 MYLK3 MYNN MYO5A MYO7A MYOM1 MYRIP MZB1 N4BP2L1 N4BP2L2 NAA50 NAAA NAB1 NADSYN1 NAGA NAGLU NAGPA NAP1L1 NAXD NBN NCAPD3 NCAPG2 NCAPH2 NCBP1 NCBP2 NCLN NCOA2 NCSTN NDC1 NDEL1 NDFIP1 NDRG4 NDST1 NDUFA10 NDUFA8 NDUFAF1 NDUFB3 NDUFB7 NDUFB8 NDUFC1 NEB NECAB2 NEDD4 NEIL3 NEK1 NEK2 NEK4 NELFA NEU3 NEURL1 NEUROD2 NFATC2IP NFIC NFIL3 NFIX NFKBIB NFKBIE NGDN NGF NGLY1 NHLH1 NIPA2 NIPBL NIPSNAP1 NISCH NIT2 NKAPD1 NKIRAS2 NKRF NME5 NMI NMNAT2 NMU NNT NOAZFP NOC2L NOL3 NOL9 NOLC1 NONO NOP2 NOS3 NOTCH2 NOTCH4 NPAS2 NPC1 NPRL3 NPTN NR1D2 NR1H2 NR2C1 NR2F2 NRDC NRGN NRTN NSA2 NSDHL NSG1 NSL1 NSMCE4A NTF3 NTSR2 NUCKS1 NUDT2 NUDT6 NUDT9 NUP107 NUP42 NUP43 NUP62 NUP62CL NUP88 NXF3 NXPH3 NXPH4 OARD1 OAS3 OASL OAT OAZ1 OCRL ODC1 ODR4 OGN OLR1 OMG OPA3 OPCML OR10H3 OR12D2 ORAI2 ORC6 OSBP OSBPL1A OSGIN2 OSTF1 OSTM1 OXCT1 OXSR1 P2RX4 P2RY10 P4HA2 P4HTM PA2G4 PAFAH1B3 PAK5 PALMD PAM PANX1 PARG PARK7 PARM1 PARP3 PARP4 PARPBP PCBP4 PCDH9 PCDHA9 PCGF2 PCGF3 PCMT1 PCMTD2 PCSK1 PCTP PDCD10 PDCD5 PDE1B PDE3B PDE6D PDE8A PDE9A PDGFA PDGFC PDIA4 PDIA5 PDK1 PDK2 PDLIM2 PDZRN3 PEA15 PENK PER1 PEX11A PEX16 PEX5L PFAS PFKFB1 PFKFB2 PGAM1 PGGHG PGLS PGLYRP4 PGM1 PGM3 PGP PGPEP1 PGRMC2 PHACTR1 PHB1 PHC3 PHF7 PHGDH PHIP PHKG2 PHLDA1 PHLDA2 PHYH PI4K2A PIGB PIGH PIGN PIGV PIGZ PIH1D1 PIK3CA PIK3CD PIK3R3 PIK3R5 PINK1 PIP4K2B PITRM1 PJA2 PKD1 PKIG PKN1 PKNOX1 PLA2G12A PLA2G15 PLA2G4C PLAAT3 PLAAT4 PLBD1 PLCB3 PLCB4 PLCG1 PLCL1 PLD2 PLEC PLEK2 PLEKHA4 PLEKHA6 PLEKHF2 PLEKHG6 PLEKHO1 PLK1 PLK4 PLN PLOD3 PLP1 PLPBP PLS1 PLSCR3 PMP2 PMP22 PMPCA PNKP PNMA1 PNMA8A PNP PNPLA4 PODXL2 POFUT1 POFUT2 POGK POGLUT2 POLA1 POLD1 POLD4 POLE POLE2 POLH POLM POLQ POLR1C POLR2D POLR2F POLR2G POLR2I POLR2K POLR3D POLR3E POLR3K POP1 POP7 POPDC2 POR POU3F3 POU6F1 PPA2 PPARA PPARD PPFIA2 PPFIA3 PPFIBP2 PPIA PPIH PPM1G PPP1CA PPP1CC PPP1R13B PPP1R37 PPP1R8 PPP2CB PPP2R2A PPP2R5B PPP2R5E PPRC1 PRAF2 PRAMEF10 PRC1 PRDM10 PRDX4 PRF1 PRKAB1 PRKAG1 PRKAG2 PRKAR1B PRKCG PRKCQ PRKX PRLR PRMT1 PRMT5 PRNP PROS1 PROX1 PRPF39 PRPF4 PRPH2 PRPSAP2 PRR15L PRR36 PRR7 PRRC2B PRRG4 PRRX2 PRSS16 PRSS22 PRSS23 PSD4 PSEN2 PSG2 PSIP1 PSMB2 PSMB3 PSMB4 PSMB7 PSMC3 PSMC6 PSMD1 PSMD10 PSMD9 PSME2 PSME3 PSME4 PSMF1 PSMG1 PSMG2 PTCH2 PTEN PTGER3 PTGER4 PTGES PTGES2 PTGIR PTGS1 PTK2B PTOV1 PTP4A2 PTPN1 PTPN12 PTPN4 PTPRB PTPRO PTTG1 PTTG1IP PWP2 PYCARD PYCR1 PYGL PYROXD1 QDPR QPRT QTMAN QTRT1 R3HCC1L R3HDM4 RAB11A RAB11FIP1 RAB17 RAB20 RAB21 RAB28 RAB2A RAB32 RAB3D RAB6A RABAC1 RABIF RAD23B RAD51 RAD51AP1 RAD9A RADX RAE1 RAF1 RALA RALBP1 RALGAPA1 RALGAPB RALY RALYL RAMP2 RANBP17 RAP1A RAP1B RAP1GDS1 RAPGEF5 RARG RASGRP3 RASL10A RASL12 RASSF2 RB1 RB1CC1 RBCK1 RBKS RBM12B RBM14 RBM25 RBM38 RBM41 RBM6 RBMS1 RBX1 RCAN3 RCBTB2 RCOR1 RCOR3 RDH11 RDH5 REC8 RECQL RECQL4 RELB RFC3 RFC4 RFC5 RFK RFNG RFX5 RGS11 RGS19 RGS20 RHBDL1 RHCE RHOA RHOG RIMS1 RIMS3 RIN3 RIPK1 RIPK2 RIPOR1 RLN2 RMDN1 RMDN3 RMND5B RNASEH2A RNASET2 RNF10 RNF122 RNF123 RNF13 RNF130 RNF139 RNF19B RNF2 RNF208 RNF216 RNF31 RNF38 RNF43 RNF7 RNFT2 RO60 ROM1 RPA3 RPAP2 RPE RPF1 RPH3A RPL23A RPL26 RPL31 RPL32 RPL34 RPL35 RPL36AL RPL37A RPL38 RPLP1 RPLP2 RPP30 RPP38 RPP40 RPRD2 RPRM RPS13 RPS14 RPS15A RPS2 RPS20 RPS23 RPS24 RPS27A RPS27L RPS4X RPS6KA3 RPS6KA6 RPSA RRAGA RRAGC RRAS2 RRBP1 RRM1 RRM2 RRP1B RRS1 RSBN1 RSF1 RSRC1 RSRP1 RTF1 RTRAF RUVBL1 RWDD2B RXRB RYBP RYR3 S100A9 S100PBP SAC3D1 SACM1L SACS SAE1 SAFB SALL2 SAMD4B SAP18 SART1 SASH1 SATB1 SATB2 SBNO2 SCAF11 SCAF8 SCAMP5 SCAND1 SCCPDH SCG5 SCN3B SCN8A SCNN1B SCP2 SCPEP1 SCRN3 SCUBE2 SDC4 SDCBP SDF4 SDHB SEC24A SEC31A SEC61A1 SEC61A2 SEC61B SEC61G SECTM1 SELENBP1 SELENOT SELL SEMA3F SEMA6A SEMA6B SEMA6C SERBP1 SERINC5 SERPINA1 SERPINA7 SERPINB4 SERPINB6 SERPINB8 SERPINE1 SERTAD2 SERTAD3 SET SETD4 SETD6 SETX SEZ6L2 SF3B3 SF3B4 SF3B5 SFPQ SFXN1 SGK1 SH2B2 SH2B3 SH3BGRL3 SH3BP5 SH3GL1 SH3GL2 SH3GLB1 SH3YL1 SHARPIN SHCBP1 SHFL SHOC2 SHQ1 SIAH2 SIDT1 SIGLEC9 SIL1 SIRPA SIRT1 SIRT4 SKP1 SLA SLBP SLC11A1 SLC12A8 SLC14A2 SLC15A3 SLC16A3 SLC16A6 SLC19A1 SLC19A2 SLC1A1 SLC1A2 SLC1A4 SLC1A5 SLC20A1 SLC24A3 SLC25A10 SLC25A13 SLC25A15 SLC25A37 SLC25A44 SLC25A46 SLC27A2 SLC27A5 SLC28A3 SLC2A11 SLC35A1 SLC35A3 SLC35D2 SLC35E1 SLC35F2 SLC35H1 SLC37A4 SLC38A2 SLC38A6 SLC39A6 SLC3A2 SLC41A3 SLC4A1AP SLC4A3 SLC61A1 SLC6A15 SLC6A9 SLC8A2 SLC9A1 SLC9A7 SLCO2A1 SLCO3A1 SLIRP SLIT1 SLITRK2 SLK SMAD2 SMAD3 SMARCA1 SMARCB1 SMARCC1 SMARCE1 SMG1 SMG6 SMNDC1 SMPD1 SMPDL3A SMPX SMYD2 SNAI2 SNAP25 SNAPC4 SNCB SND1 SNF8 SNRNP200 SNRNP27 SNRNP70 SNRPA SNRPA1 SNRPD1 SNRPF SNRPN SNTA1 SNUPN SNW1 SNX10 SNX11 SNX16 SNX2 SNX24 SNX27 SNX6 SOCS2 SORBS3 SORCS3 SORD SOX15 SOX17 SOX3 SOX4 SPAG4 SPAG5 SPATA7 SPCS1 SPDEF SPDL1 SPEG SPHK1 SPINT1 SPRYD7 SPTB SPTBN5 SPTLC2 SPTSSA SQLE SQOR SRC SREK1IP1 SRF SRGAP3 SRP54 SRPK1 SRPK2 SRPRB SRRD SRRM1 SRSF3 SRSF7 SS18L1 SSBP2 SSBP3 SSR1 SSRP1 SSX7 ST13 ST18 ST6GALNAC2 ST6GALNAC4 ST7 ST8SIA3 STAB1 STAP2 STAT2 STAT3 STC1 STEAP1 STEAP1B STIM1 STIP1 STK10 STK24 STK4 STMN1 STOML2 STRN3 STS STX11 STX16 STX6 STXBP3 STXBP5L SUCLG1 SUCO SUGP1 SULF1 SULT1A2 SULT2B1 SUPT16H SUPT4H1 SUPT6H SURF2 SUSD4 SUV39H1 SYF2 SYK SYNDIG1 SYNE2 SYNGR2 SYNJ2 SYP SYT11 SYT5 TAB2 TACC2 TACC3 TADA3 TAF1 TAF10 TAF12 TAF1A TAF1B TAF1C TAF1D TAF5L TAF6L TAF9 TAGLN3 TANC2 TAPBPL TARS1 TARS2 TASL TASOR2 TAX1BP1 TAX1BP3 TBC1D19 TBC1D2B TBC1D31 TBC1D4 TBC1D8B TBL2 TBP TBPL1 TBX5 TBXA2R TCEAL4 TCF15 TCF21 TCF25 TCN1 TCP11L1 TDP1 TDP2 TDRKH TECPR2 TEF TEK TERF2 TERT TESK1 TET3 TEX264 TEX30 TF TFAM TFAP2C TFB2M TFCP2 TFG TFPI TGFB1 TGFBR2 TGFBR3 THAP1 THAP10 THBS1 THBS3 THNSL1 THOC2 THOC5 THSD7A THTPA THUMPD1 THY1 THYN1 TIAM1 TICAM1 TIE1 TIMCC TIMM8A TIMM9 TIMP2 TIPIN TJAP1 TJP1 TJP2 TJP3 TLE2 TLE5 TLL2 TLN1 TLN2 TLR2 TLR4 TM2D3 TM4SF5 TM6SF1 TMC5 TMCO1 TMED1 TMED10 TMED2 TMEM109 TMEM11 TMEM121 TMEM131L TMEM134 TMEM135 TMEM147 TMEM164 TMEM183A TMEM242 TMEM254 TMEM258 TMEM267 TMEM35A TMEM39B TMEM45A TMEM53 TMEM8B TMEM97 TMEM9B TMT1A TNC TNFAIP3 TNFRSF10B TNFRSF11A TNFRSF4 TNFRSF9 TNNC1 TNS3 TOLLIP TOP2B TOPORS TOR1AIP1 TOR4A TP53BP1 TP53I3 TPD52L1 TPPP3 TPX2 TRA2B TRAF3 TRAK2 TRAM2 TRANK1 TRAP1 TRAPPC2 TRAPPC2L TRAPPC4 TREM1 TREM2 TRHDE TRIAP1 TRIM13 TRIM45 TRIM46 TRIM52 TRIM62 TRIO TRIP10 TRIP12 TRIT1 TRMT1 TRMT2A TRMU TROAP TRPC6 TRPV2 TSC1 TSC22D3 TSEN34 TSGA10 TSKU TSNAXIP1 TSPAN13 TSPAN3 TSPAN31 TSPAN4 TSPAN6 TSPAN8 TSPOAP1 TSPYL2 TSR1 TTC4 TTF1 TTI2 TTK TTLL1 TUBB TUBB3 TUBB6 TUBG1 TUBGCP4 TUFT1 TUG1 TUT4 TVP23B TXLNG TXNL1 TXNL4A TYMP U2AF2 U2SURP UAP1L1 UBA3 UBA52 UBA6 UBE2E1 UBE2I UBE2J1 UBE2L6 UBE2S UBE2V2 UBE2Z UBP1 UBQLN2 UBR4 UBR7 UBXN1 UCHL5 UCN UEVLD UFL1 UFM1 UGGT1 ULK1 UNC119B UNC13A UNC93B1 UNKL UPF3A UPF3B UPK1A UQCRB UQCRC1 URM1 UROD USF2 USO1 USP1 USP12 USP22 USP32 USP36 USP49 USP7 USP8 USP9X UTP11 UTP6 VAC14 VAMP5 VAPA VAPB VAV3 VCPIP1 VDAC2 VDR VEGFB VGF VGLL4 VIL1 VKORC1 VOPP1 VPS16 VPS33B VPS45 VPS8 VRK1 VTI1B WAC WASHC4 WASHC5 WASL WDR1 WDR12 WDR13 WDR18 WDR19 WDR3 WDR43 WDR46 WDR7 WEE1 WFDC1 WFS1 WIF1 WIPI1 WNK1 WRAP73 WSB2 WSCD1 WWP2 XDH XPO1 XPOT XRCC5 XYLT1 YARS1 YJU2 YKT6 YPEL5 YTHDC1 YTHDF2 YWHAB ZBED1 ZBP1 ZBTB16 ZBTB22 ZBTB3 ZBTB44 ZC2HC1A ZC3H12A ZC3H13 ZC3H4 ZCCHC10 ZCWPW1 ZDHHC17 ZDHHC7 ZER1 ZFAND6 ZFHX3 ZFP2 ZFP36 ZFP36L2 ZFR2 ZFX ZFYVE26 ZFYVE9 ZKSCAN5 ZMYND11 ZNF10 ZNF112 ZNF134 ZNF135 ZNF136 ZNF142 ZNF154 ZNF16 ZNF175 ZNF180 ZNF211 ZNF212 ZNF215 ZNF219 ZNF224 ZNF226 ZNF239 ZNF24 ZNF253 ZNF267 ZNF273 ZNF274 ZNF281 ZNF318 ZNF32 ZNF324 ZNF331 ZNF335 ZNF33B ZNF34 ZNF343 ZNF391 ZNF408 ZNF415 ZNF444 ZNF460 ZNF484 ZNF500 ZNF557 ZNF589 ZNF609 ZNF623 ZNF629 ZNF638 ZNF654 ZNF671 ZNF672 ZNF696 ZNF74 ZNF75D ZNF76 ZNF768 ZNF84 ZNF93 ZNHIT1 ZPR1 ZWILCH ZXDC
